Paper: PMC13722402
Source: Rummagene, which extracts columns of genes from supplementary tables. Genes are given as human symbols even where the study used another organism, and not in the table's order.

Column: jci-136-199525-s226.xlsx-D-D_Genes_highly_expressed_in_pre-treatment_FFPE_samples_from_ICB_non-responders
Genes (1724): A1CF, ABCA1, ABCA5, ABCA9, ABCB4, ABCB6, ABCB9, ABCC1, ABCC2, ABCC6, ABCD1, ABCG2, ABHD11, ABHD3, ABHD4, ABHD6, ABTB2, ACACB, ACCS, ACHE, ACKR4, ACOX1, ACSL1, ACSL4, ACSM5, ACSS1, ACSS2, ACTL10, ACVRL1, ACY3, ADA, ADAM11, ADAM23, ADAM8, ADAMTS2, ADAMTS7, ADAR, ADAT3, ADCY7, ADCY9, ADGRA2, ADGRB1, ADGRE1, ADGRF1, ADGRG2, ADGRL1, ADHFE1, ADORA2B, ADRA1B, ADSS2, AFG2A, AFP, AGA, AGBL2, AGFG2, AGMO, AGTRAP, AHRR, AKAP13, AKAP6, AKNA, AKR1B1, AKR1B10, AKR1B15, AKR1C1, AKR1C2, AKR1C3, AKR1E2, ALDH3A2, ALDOC, ALK, ALOX5, ALOXE3, AMBRA1, AMDHD1, ANGPT1, ANGPTL4, ANK1, ANK3, ANKEF1, ANKFN1, ANKLE1, ANKRA2, ANKRD18A, ANKRD29, ANKRD31, ANKRD34A, ANKS1B, ANXA1, ANXA10, ANXA13, ANXA9, AOC2, AOC3, AP3B2, APBB1, APC2, APH1B, APLP1, APOC1, APOH, APOL3, AREG, ARHGAP1, ARHGAP10, ARHGAP24, ARHGAP25, ARHGAP27, ARHGAP4, ARHGAP42, ARHGAP8, ARHGEF16, ARHGEF25, ARHGEF4, ARHGEF5, ARID5A, ARL9, ARMC12, ARMCX1, ARNT2, ARRDC2, ARSJ, ASAH2B, ASIC2, ASIC5, ASPG, ASPH, ASPHD2, ATAD3C, ATF3, ATG16L1, ATP6V0A1, ATP6V0D2, ATP6V1E1, ATP8B2, ATP9A, ATXN7L1, AVPI1, B2M, B3GALT1, B3GNT3, B4GALNT4, BACH1, BAHCC1, BAIAP2L2, BARX2, BATF2, BCL2L11, BCL2L2-PABPN1, BCO2, BDP1, BFSP1, BHMT, BHMT2, BICD1, BIN1, BLVRB, BLZF1, BMAL1, BMP6, BRSK2, BST2, BTBD19, BTC, C12orf56, C17orf67, C1QL1, C1QL4, C1QTNF2, C1R, C1S, C1orf115, C1orf226, C2CD2, C2CD4C, C2orf66, C2orf72, C3, C3orf18, C3orf62, C4BPA, C4orf33, C5AR1, C6, C6orf132, C7orf57, C8G, C9orf72, CA11, CA12, CA13, CA2, CABCOCO1, CABP1, CABYR, CACNA1A, CACNA1D, CACNA1G, CACNA1H, CACNA1I, CACNA2D3, CACNB1, CACNB4, CACNG8, CALB2, CALD1, CALHM2, CALHM5, CALML6, CAMK2D, CAPN12, CAPN6, CAPS2, CARD14, CARD16, CARD19, CARD6, CARMIL3, CASKIN2, CASP1, CASP2, CASTOR2, CATSPERE, CBR1, CBX2, CBX4, CBX6, CCDC102A, CCDC122, CCDC136, CCDC144A, CCDC146, CCDC169, CCDC194, CCDC40, CCDC51, CCDC69, CCDC71L, CCDC74A, CCDC88B, CCDC92B, CCL26, CCL5, CCM2L, CCN3, CCNA1, CCND3, CCNE1, CCNYL1, CCR1, CCR6, CCZ1, CD209, CD22, CD276, CD302, CD37, CD44, CD68, CDA, CDC42BPG, CDC42EP4, CDC42EP5, CDCP1, CDH17, CDH3, CDHR3, CDIP1, CDK20, CDK5, CDR2L, CEACAM1, CEACAM20, CEBPA, CECR2, CELF5, CELF6, CELSR3, CEP295NL, CERKL, CERS4, CES4A, CFAP251, CFAP298-TCP10L, CFAP45, CFAP54, CFAP90, CFAP91, CFAP97, CFB, CFHR1, CFI, CGREF1, CHI3L2, CHMP5, CHN2, CHP1, CHPF2, CHST11, CHST15, CHST2, CIDEC, CIITA, CIMAP1C, CLCN4, CLDN23, CLDN4, CLDN7, CLDND2, CLGN, CLIP2, CLN3, CLU, CMIP, CMKLR2, CMPK2, CNGA1, CNNM4, CNP, CNR1, CNST, CNTN2, CNTN6, CNTNAP1, CNTNAP2, CNTNAP3, COL1A1, COL22A1, COL24A1, COL27A1, COL28A1, COL4A5, COL4A6, COL5A1, COL5A3, CORO1A, CORO2A, COTL1, CP, CPA4, CPAP, CPD, CPED1, CPM, CPNE7, CRABP2, CRACD, CRACR2B, CREB3L4, CREG1, CREG2, CRLF2, CROT, CRYAB, CRYM, CRYZL2P-SEC16B, CSAG3, CSF2, CSGALNACT1, CSRNP3, CSTB, CTAGE15, CTAGE4, CTDSPL, CTNNA3, CTSA, CTSD, CTSF, CTSH, CTSL, CTSO, CTSS, CTXND1, CXCL16, CXCL2, CXCL8, CXCR4, CYB5A, CYGB, CYP26A1, CYP26B1, CYP2S1, CYP39A1, CYP3A5, CYP4F11, CYP4F12, CYP4F3, CYSRT1, DAB2IP, DACT3, DAGLA, DAPK2, DBP, DCHS2, DCLK1, DCX, DDX60, DDX60L, DECR2, DEGS1, DENND11, DENND2D, DEPDC7, DEPTOR, DES, DGKI, DHRS2, DHRS3, DHRS4L2, DHX58, DHX8, DIP2B, DIPK1A, DIRAS1, DIRAS2, DLG3, DLL3, DLX4, DMC1, DMGDH, DMKN, DMRT2, DMRT3, DMTN, DNAAF19, DNAAF3, DNAH10, DNAH17, DNAI3, DNAJB13, DNAJB4, DNAJC12, DNAJC22, DNM1, DNM3, DNMT3B, DOC2A, DOCK5, DOK4, DPF1, DPYS, DRC7, DSCC1, DSTYK, DTX2, DTX3L, DUOX2, DUOXA1, DUSP23, DUSP4, DUSP5, DUSP9, DYNC1I1, DYNC2I1, DYNLT4, DYRK3, EBF1, EBI3, ECH1, ECM2, EEIG1, EEPD1, EFCAB13, EFHD2, EFNB1, EGLN3, EHD3, EID3, EIF2AK2, ELF3, ELMO3, ELN, ELOVL2, EME2, EMID1, EML2, EML4, EML5, EML6, EMP1, EN2, ENDOD1, ENGASE, ENKUR, ENPP3, EOLA2, EPB41, EPB41L1, EPHB3, EPHB4, EPHB6, EPHX1, EPN2, EPN3, EPOP, EPS8, EPS8L1, EPSTI1, ERBB3, ERI1, ERVW-1, ESAM, ESPNL, ESRRG, ETFB, ETHE1, ETV1, ETV4, ETV5, EVI2B, EXOC3L4, EYA2, EYA4, F12, F2RL1, F2RL2, F5, F8, FAAH, FABP6, FAH, FAM131A, FAM171A2, FAM171B, FAM174A, FAM221A, FAM43A, FAM78B, FAM89A, FAM90A1, FAXDC2, FBXL16, FBXO2, FBXO27, FBXO32, FBXO39, FBXO6, FBXW10, FBXW10B, FCGBP, FCHO2, FCMR, FCRLB, FGD6, FGF11, FGF13, FIGNL1, FIGNL2, FKBP5, FLRT1, FLYWCH1, FMNL2, FNDC10, FNDC11, FNIP2, FOS, FOXC1, FOXO1, FOXP2, FOXRED2, FPGT-TNNI3K, FRMPD4, FSD1, FSIP2, FUOM, G6PD, GAB1, GAD1, GAL3ST2, GALK2, GALNT12, GALNT9, GAREM1, GAREM2, GAS2L2, GAS7, GASK1B, GBP1, GBP2, GBP4, GCHFR, GCLC, GCLM, GCNT4, GDF15, GDPD3, GDPD5, GEM, GFM2, GINS3, GLA, GLI1, GLIS2, GLP2R, GLRX, GLYATL1, GMIP, GNA12, GNA13, GNAI1, GNAL, GNAO1, GNB5, GNE, GNG2, GNG7, GOLGA7B, GPAT3, GPER1, GPI, GPM6A, GPNMB, GPR179, GPR18, GPR180, GPR21, GPR3, GPR37L1, GPRC5A, GPRC5B, GPRC5C, GPX3, GRAMD1A, GRB7, GREB1, GRHL1, GRIA3, GRIN2B, GRIN2C, GRIN2D, GRINA, GRK5, GRM1, GRN, GSAP, GSDMB, GSR, GSTK1, GSTM1, GSTM4, GTF2H2, GTF2H2C, GTF2H2C_2, GUCY1A1, GUCY1B1, H1-2, H1-8, H2AC18, H2AC6, H2BC18, H2BC21, H3-7, H3C6, H4C15, HACD4, HAPLN3, HAS1, HCN2, HCN4, HDAC4, HDAC9, HDHD3, HECW1, HECW2, HELZ2, HERC6, HEXB, HEY2, HHEX, HHLA2, HIP1, HLA-B, HLA-DMA, HLA-DOB, HLA-DPA1, HLA-DPB1, HLA-DRB1, HLA-F, HMGA1, HMGA2, HMOX1, HNF1A, HNMT, HOMER1, HOXA1, HOXA11, HOXA7, HOXB2, HOXB4, HOXC13, HOXD13, HPCAL1, HPD, HPF1, HPS5, HRCT1, HS1BP3, HSD17B14, HSD17B3, HSD17B6, HSD3B7, HSF4, HSPA1B, HSPA2, HSPA6, HSPB1, HSPB2, HTATIP2, HTR2B, HTR6, HYAL1, ICAM1, IDH1, IDS, IER5, IER5L, IFI16, IFI27, IFI30, IFI35, IFI44, IFI44L, IFI6, IFIH1, IFIT1, IFIT2, IFIT3, IFIT5, IFITM1, IFITM10, IFITM3, IFNE, IFRD1, IFT74, IGFBP6, IGFN1, IGLON5, IGSF23, IGSF9B, IKBKG, IL18, IL1B, IL20RB, IL21R, IL22RA1, IL27RA, IL31RA, IL34, IL4I1, IL6, IL9R, INAVA, ING2, INPP4B, INSYN2A, IQCK, IQGAP2, IRAG1, IRAK2, IRF7, IRF9, ISG15, ISG20, ISLR, ISOC2, ITGA1, ITGA11, ITGA2, ITGA4, ITGA7, ITGAM, ITGAX, ITGB7, ITIH5, ITM2B, JADE2, JAK3, JAKMIP2, JAKMIP3, JAZF1, JHY, JMY, JPH1, JUP, KANK1, KANK3, KAT2A, KATNAL1, KCNAB2, KCNC3, KCNH1, KCNH4, KCNJ1, KCNJ2, KCNJ3, KCNK5, KCNK6, KCNQ3, KCP, KCTD13, KCTD5, KIAA0319, KIAA0513, KIAA1549, KIF17, KIF21B, KIF26A, KIF3C, KIFAP3, KLC3, KLF11, KLF4, KLF5, KLHDC8B, KLHL2, KLHL30, KLHL31, KLHL38, KMT5C, KREMEN2, KRT10, KRT15, KRT16, KRT17, KRT18, KRT222, KSR1, KYNU, LAMA1, LAMA4, LAMA5, LAMB4, LAP3, LAT, LAT2, LBH, LBX2, LCN2, LEMD1, LENG9, LGALS3BP, LGALS9, LGALSL, LGI3, LGR4, LHFPL2, LHX6, LIF, LIMA1, LIN28A, LITAF, LMNTD2, LMO2, LMTK2, LMTK3, LOC101927345, LOC107984156, LOC107984449, LOC107986800, LOC107986982, LOC107987433, LONRF2, LONRF3, LPCAT3, LPIN1, LRFN1, LRP12, LRP2BP, LRP8, LRRC31, LRRC37A, LRRC4B, LRRC63, LRRC66, LRRC8E, LSMEM1, LURAP1L, LY6E, LY6K, LY75, LY96, LYN, LYNX1, LYPD3, LYST, MACIR, MAF, MAFA, MAFF, MAFG, MAML3, MAN1C1, MAOA, MAP1A, MAP1B, MAP2, MAP2K6, MAP3K10, MAP3K12, MAP3K8, MAP9, MAPK11, MAPK7, MAPK8IP2, MAPRE3, MAPT, MAST3, MAST4, MAT2A, MATCAP1, MATK, MBLAC2, MCMDC2, MCOLN3, MCU, MDGA1, MDK, MED27, MEF2C, MEGF9, MELTF, MERTK, METRN, METTL27, MFAP3L, MFGE8, MFHAS1, MFSD1, MFSD2A, MGA, MGAT3, MGAT5, MGAT5B, MGLL, MGRN1, MGST1, MGST2, MICALL2, MIER3, MILR1, MINDY4, MISP, MKRN3, MLKL, MLLT11, MLPH, MLXIPL, MMD, MMP28, MMRN2, MNMIP1, MOB3A, MOB3B, MOSMO, MOSPD1, MPP2, MPP7, MPV17L, MPZ, MR1, MRI1, MRO, MRPS6, MSC, MSLN, MSMO1, MSRB1, MST1R, MSX1, MTCP1, MTERF1, MUC12, MUC13, MUC20, MUC3A, MUC5B, MX1, MX2, MXD1, MYADM, MYEOV, MYH15, MYO10, MYO15A, MYO15B, MYO18A, MYO1G, MYOM3, MYPN, MYRF, MYT1, N4BP1, NAMPT, NAPA, NAPEPLD, NAPRT, NAT14, NCF2, NCOA3, NCS1, NDNF, NDRG1, NDRG2, NEB, NECAB2, NECAB3, NEFL, NEFM, NEIL3, NEK1, NEK10, NFAM1, NFATC2, NFIA, NFKB2, NFKBID, NFX1, NGEF, NHSL1, NINJ1, NIPAL4, NKAIN4, NKD1, NKX6-1, NLGN3, NLRC5, NME3, NME4, NMNAT3, NOD1, NOL4L, NOS1AP, NOS3, NOX5, NPAS2, NPIPA3, NPIPB15, NPL, NPR2, NPY1R, NQO1, NR0B1, NR1D1, NR1H3, NR1H4, NR2F1, NR2F2, NR4A2, NR5A2, NRCAM, NRG2, NRG4, NSMF, NT5C3A, NT5DC3, NTF4, NTNG2, NUP62CL, NXPH3, NYAP1, NYAP2, NYNRIN, OAF, OAS1, OAS2, OAS3, OASL, OBSCN, ODAD1, ODAD4, OLFML3, OMG, ONECUT2, OPLAH, OPRL1, OR1A1, OR1F1, OR2L2, OR4F16, ORMDL3, OSBP2, OSBPL3, OSCAR, OSGIN1, OSGIN2, OSR1, OTULINL, P2RX7, PACC1, PACSIN3, PADI3, PALB2, PALLD, PANX2, PAPSS1, PAQR3, PAQR5, PARP10, PARP12, PARP14, PARP8, PARP9, PATL2, PBX1, PCBP3, PCDH1, PCDH7, PCDHA10, PCDHA3, PCDHA9, PCDHB15, PCDHB2, PCDHB9, PCDHGA12, PCDHGA4, PCDHGA7, PCDHGB1, PCDHGB4, PCDHGB5, PCDHGB6, PCED1B, PCLO, PCSK1, PCSK5, PCSK6, PDE2A, PDE4C, PDE4D, PDE4DIP, PDGFRL, PDK4, PDLIM3, PDLIM5, PEDS1, PEDS1-UBE2V1, PELI2, PELO, PFKM, PGBD2, PGCKA1, PGD, PHAF1, PHKA1, PHLDA1, PHLDA2, PHLDB3, PHOSPHO1, PIERCE1, PIK3AP1, PIK3C2B, PIK3CG, PIP4P2, PIP5KL1, PITPNM3, PKD1L2, PKDCC, PKIA, PKP3, PLA1A, PLA2G4A, PLA2G4C, PLAA, PLAAT2, PLAAT4, PLAT, PLCB1, PLCG2, PLCH1, PLD6, PLEKHA4, PLEKHF1, PLEKHG1, PLEKHH2, PLEKHH3, PLEKHM1, PLEKHO2, PLIN2, PLIN4, PLK3, PLLP, PLOD3, PLPP1, PLPP3, PLSCR1, PLSCR2, PLSCR4, PLTP, PLXDC1, PLXNA2, PLXND1, PMAIP1, PMEL, PML, PNCK, PNMA6A, PNPLA7, PNPO, PNPT1, PODXL2, POLE4, POLR3G, POR, POSTN, POU2AF3, POU3F2, POU3F3, POU5F2, PPARG, PPFIA3, PPFIBP2, PPP1R12B, PPP1R1C, PRAME, PRDM8, PREX1, PRKCG, PRKG2, PRMT2IP, PRPSAP2, PRR16, PRRC2C, PRRT1B, PRRT2, PRSS8, PRTFDC1, PRUNE1, PRUNE2, PRXL2A, PSCA, PSD3, PSD4, PSEN2, PSMG3, PSPH, PSTPIP2, PTCH2, PTGES, PTGR1, PTH1R, PTK2B, PTK6, PTP4A3, PTPRN2, PTPRR, PTPRS, PURG, PXDN, PYGO1, RAB20, RAB27B, RAB29, RAB31, RAB37, RAB3D, RAB3IL1, RAB5IF, RADIL, RADX, RAET1L, RAI14, RALGPS1, RAP1GAP, RAP2B, RAPGEF2, RAPGEFL1, RARB, RARG, RASAL1, RASEF, RASGEF1A, RASGRP3, RASL10B, RASSF6, RBBP9, RBM15, RBM24, RDH10, REELD1, REPS2, RESF1, RETREG1, RFFL, RFPL2, RGL1, RGPD1, RGPD2, RGS17, RHBDL2, RHEBL1, RHOBTB3, RHPN2, RICTOR, RIGI, RILP, RIMS3, RIOK2, RIT1, RMI2, RND3, RNF112, RNF114, RNF122, RNF128, RNF144A, RNF157, RNF213, RNF224, RNFT1, RNLS, ROBO3, RPP25, RPSA2, RRM2B, RSAD2, RTL5, RTL9, RTN4RL1, RTP4, RUNDC3A, RUNX1T1, RXFP4, RYR1, RYR2, S1PR2, S1PR3, SACK1H, SALL1, SAMD12, SAMD14, SAMD5, SAMD9, SAMD9L, SAMHD1, SBK1, SBK3, SBSPON, SCAMP5, SCARB1, SCARF1, SCD, SCGB2B2, SCIN, SCN2A, SCN3A, SCN8A, SCPEP1, SDC1, SDCBP, SDS, SEC16B, SEC23B, SELENBP1, SELENOP, SELL, SEMA4B, SEMA6B, SEPTIN3, SERINC5, SERPINE2, SERPING1, SERTAD3, SERTM1, SERTM2, SETBP1, SFN, SGSM1, SH2D3A, SH2D3C, SH2D4A, SH2D5, SH3BP5, SH3PXD2B, SH3RF1, SH3RF2, SH3TC1, SHANK3, SHC4, SHFL, SHPK, SIDT1, SIGIRR, SIPA1, SIPA1L2, SKAP2, SKIC3, SLC10A7, SLC11A2, SLC12A5, SLC12A7, SLC15A3, SLC16A11, SLC16A13, SLC17A7, SLC19A3, SLC22A17, SLC22A23, SLC22A3, SLC22A31, SLC25A18, SLC25A25, SLC25A43, SLC27A3, SLC27A5, SLC2A10, SLC2A5, SLC30A1, SLC34A3, SLC35F3, SLC35G6, SLC37A1, SLC38A6, SLC38A7, SLC38A9, SLC43A2, SLC44A1, SLC47A2, SLC50A1, SLC5A3, SLC68A1, SLC6A16, SLC6A9, SLC7A11, SLC7A6, SLC7A8, SLC9A1, SLC9A9, SLCO3A1, SLCO4A1, SLF1, SLFN5, SLPI, SMAD6, SMIM11, SMN2, SMPX, SMURF1, SNCA, SNCG, SOAT1, SOCS1, SORBS2, SORCS2, SORL1, SOX13, SP100, SPACA6, SPATA18, SPATA33, SPDYE1, SPDYE10, SPDYE11, SPDYE16, SPDYE18, SPDYE2, SPDYE2B, SPECC1, SPEG, SPIRE2, SPMIP4, SPOCD1, SPOCK2, SPP1, SPRED3, SPRY1, SPRY4, SPSB2, SQOR, SRC, SRCIN1, SREBF1, SRPX2, SRRM3, SRXN1, SSC4D, SSC5D, SSH1, ST3GAL1, ST3GAL2, ST6GALNAC2, ST6GALNAC3, ST6GALNAC4, STAT1, STAT2, STAT4, STING1, STK38L, STOM, STOX2, STRA6, STRA8, STRIP2, STX1A, STYK1, SUCNR1, SULF1, SULT1A1, SULT1A2, SYBU, SYK, SYNGR3, SYNPO2, SYT1, SYT14, SYT17, SYT3, SYTL5, TALDO1, TANC1, TAOK3, TARBP2, TBC1D2, TBC1D7-LOC100130357, TBC1D8, TBX20, TBX4, TBXA2R, TBXAS1, TCAP, TCEAL9, TCF7, TCN1, TCN2, TDO2, TDP2, TDRD7, TEAD2, TEDC2, TERF1, TEX2, TF, TFAP2C, TFPI2, TFR2, TG, TGDS, TGFA, THBS2, THBS3, THEM4, THNSL2, THRA, THSD7A, TIGD1, TIGD2, TIGD4, TIGD7, TIMP2, TIPE3, TJP3, TLDC2, TLE3, TLL1, TLR1, TLR3, TLR4, TM4SF19, TMC1, TMC4, TMC6, TMC7, TMCC1, TMCC2, TMEM102, TMEM130, TMEM131L, TMEM132B, TMEM139, TMEM140, TMEM144, TMEM154, TMEM158, TMEM164, TMEM171, TMEM179, TMEM184A, TMEM26, TMEM266, TMEM268, TMEM37, TMEM52B, TMEM92, TMOD1, TMT1B, TMTC1, TNFAIP3, TNFRSF10C, TNFRSF11B, TNFSF14, TNFSF15, TNIP3, TNK1, TNPO1, TNXB, TOB1, TP53BP2, TP53TG3D, TPD52L1, TPK1, TPPP, TPRG1, TRAF1, TRAF5, TRANK1, TRERF1, TREX1, TRIB1, TRIM14, TRIM16, TRIM17, TRIM22, TRIM25, TRIM31, TRIM34, TRIM45, TRIM46, TRIM47, TRIM5, TRIM7, TRNP1, TRPA1, TRPV2, TSC22D4, TSEN34, TSHZ2, TSKU, TTC38, TTC39B, TTLL6, TTYH1, TTYH2, TUB, TUBA1A, TUBB1, TUBB4A, TVP23C, TVP23C-CDRT4, TXK, TXLNB, TXN, TXNRD1, TYMP, TYRP1, TYW1B, UAP1L1, UBA6, UBA7, UBE2L6, UGDH, UNC13A, UNC93A, UPK3BL2, USB1, USH2A, USP18, USP6, UTP15, VAC14, VANGL2, VAV1, VAX2, VNN1, VSIG10L, VTCN1, VTN, VWDE, WDR17, WDR41, WDR86, WDR91, WHRN, WNK4, WNT10A, WRN, XAF1, XK, XKR7, ZBTB21, ZBTB41, ZC3HAV1, ZDHHC9, ZFAND5, ZFP3, ZFP36, ZFP36L2, ZFP42, ZFP69, ZFP82, ZFYVE28, ZMYND15, ZNF114, ZNF239, ZNF280C, ZNF287, ZNF296, ZNF300, ZNF302, ZNF319, ZNF324B, ZNF334, ZNF385A, ZNF385B, ZNF408, ZNF425, ZNF460, ZNF467, ZNF474, ZNF513, ZNF556, ZNF579, ZNF585B, ZNF618, ZNF630, ZNF646, ZNF652, ZNF66, ZNF703, ZNF746, ZNF774, ZNF778, ZNF792, ZNF883, ZNRF1, ZNRF2, ZP3
